Paper: PMC2988698
Gene lists read by software from the paper's tables and supplementary files (Rummagene). Names were converted to human gene symbols, whatever the organism studied; row order is not kept.

Column: 1756-8722-3-43.nxml--Gene
Caption: volume containing: 2 μl cDNA, 200 μM each dNTP, 0.25 units Taq polymerase, and **1**  Primers for RT-PCR analysiscyclin Bcyclin D1CDK1CDK4CDK6CDC25Cp53p16p21p27GAPDH
Genes (6): GAPDH, CDK4, CDK6, CDK1, CDC25C, TCEAL1
